Paper: PMC3121420
Gene lists read by software from the paper's tables and supplementary files (Rummagene). Names were converted to human gene symbols, whatever the organism studied; row order is not kept.

Column: 1894.nxml--Gene
Caption: from the real-time PCR efficiency (24). Primers used for PCR analyses are given in **Table 1**  Primers used for mRNA analyses36B4*36B4†ACTB*ACTB‡B2MCD68UCP1SHOX2HOXA10HOXC9HOXC8
Genes (7): B2M CD68 HOXA10 HOXC8 HOXC9 SHOX2 UCP1
